Paper: PMC11507652
Gene lists read by software from the paper's tables and supplementary files (Rummagene). Names were converted to human gene symbols, whatever the organism studied; row order is not kept.

Column: genes-15-01268.nxml-Table_2-2_Gene
Genes (18): CDK4, CNN3, ECI2, EZH2, GATAD2A, MED20, NFIB, QKI, RAVER1, RBL1, SDF2L1, SEPTIN9, SLC25A39, SLC9D1, SPDL1, SURF4, TCF3, TUBB6
